Paper: PMC11871282 (part 14 of 14)
Source: Rummagene, which extracts columns of genes from supplementary tables. Genes are given as human symbols even where the study used another organism, and not in the table's order.

Column: 12672_2025_1989_MOESM2_ESM.xlsx-Selected_features-Total_selected_features_using_LASSO_feature_selection_method_in_Machine_learning_approach
Genes (1295): LOXL2, EPRS1, TBC1D16, PDPK1, OSBPL2, MYO1F, CDCA7L, PCDHGA6, ATP11A, ALDH1A3, RAVER1, GULP1, RB1CC1, SERBP1, REXO1, ACR, CEBPE, NIBAN3, WDR82, SLC35C1, SYNE1, FPGT, TMOD4, TXNRD2, CDC25A, ACO2, SLC12A4, SPINK8, DRG1, NPBWR1, APLNR, JARID2, GJC2, TNFAIP1, ACAT2, ZNF775, FGF10, ACTL6A, CTBP1, DPPA2, AGL, URGCP, AK4, MTMR11, AMFR, BLCAP, KIAA0825, KHDRBS2, SLPI, MOS, SLC16A1, SETMAR, KCNQ1, MUC5B, ADRB3, CTPS1, TLK2, C16orf89, RECQL5, TAMALIN, ZNF625, DCAF6, CD59, LRP8, SEZ6L, SUN1, ZNF256, PRAC1, USP46, AAMP, RTN1, AKT3, MATCAP1, PCDHA3, SLC45A4, PPARGC1B, TLX2, DEFB118, PML, GFI1, ZNF846, ALDH4A1, KRT78, OSBPL5, CXCR1, CEACAM5, PACS1, CLIP4, LGALS1, ADCY7, IER5L, OTX1, GAPDHS, NHSL3, MYO1B, JUND, NEXN, PER3, AK2, TRIP10, CDK18, ARHGEF11, DCAF7, MUL1, PAX4, XYLT1, ACADL, DIRAS3, ADGRA2, AMD1, POMC, PITX1, NRTN, TUBGCP2, LIF, APEH, SUSD5, RYR2, AHR, RBPMS, CCNO, DDA1, LAMTOR1, PPFIA3, MMP26, ATF6, GON7, DST, GANAB, SYDE2, SVIL, HOXA2, ZNFX1, ITGAE, HIVEP3, ZNF800, CYP4X1, ALK, ST3GAL6, B4GALNT4, BCL11A, AKT1, C19orf44, TSPAN2, AGXT, NFKBIB, PCDHGA10, GABRA6, ZNF557, KIF21B, ADPRH, ACTA1, ZNF823, ZNF454, CERS6, DHX15, SCNM1, SPC25, PMPCA, IGSF3, DIP2B, ADRA1D, PCDHGA8, GSG1, ATP6V1B1, PDXK, GMIP, CDHR1, ACHE, ATP10A, DLG4, EARS2, TMX4, FGF21, QTGAL, PDGFB, ACYP1, ACRV1, GALR1, MZF1, COL1A1, IL6, PCDHGA3, ARHGEF10, MVB12A, WDR7, LCE1B, SF3A1, TRIM65, SEMA6B, CLHC1, ACVR2A, SF3A2, LARP4, UBR7, THEM4, ABCA4, NFATC2, ADARB2, ODAD1, BIN1, LDLR, PCDHB14, BLZF1, MB21D2, AMBP, PCDHGB6, PLEC, EYA3, MAST3, ALPI, ABCE1, ADSS2, SP5, DUSP19, PPAN-P2RY11, CLCN6, ACOT7, POLR2I, SOX21, LPP, CCDC157, VMAC, FBXL18, VWC2, LRTOMT, ZNHIT3, METTL6, EFCC1, CDKL1, ADAMTS5, ACP1, ZP2, NBEAL2, AMPD1, RPS27A, PCDHGA4, THAP4, NTN5, CASP6, TRABD, FCN2, BCAT2, NSD2, CABLES1, CATSPER1, CCDC9B, SOWAHC, SF3B4, ADD3, C4BPB, SYNDIG1, CCL1, CELF6, BOLL, NSL1, SCEL, FAM24B, ROR1, ZFP36, CBLN4, CREB3L4, ACTG1, EAF1, NR0B1, TIPRL, ZMYM6, PPP1R12C, TMEM131, SPHK2, ALAD, CIT, KLK7, TNNI3K, SLC11A1, PCDHA13, RELCH, DAB2IP, ZNF334, USP6NL, MYO18A, JAGN1, DLGAP1, UNC13A, TM6SF1, BSPH1, FUT1, BRSK1, LRCH1, MYCN, GRAMD1A, ACADSB, GLRB, CLSTN1, LRP5, DCAF8, AHCY, SETDB1, KLF7, ACTB, CACNA1D, DENND2D, SERTAD1, LCAT, ART3, CHRNA6, ZNF329, ALDH3A2, ADH5, PATZ1, TMEM175, SPTBN1, YPEL2, PRAC2, PPP2R2D, MIGA2, KCNAB2, PKN2, ERCC6L2, CNTNAP4, POLI, MLXIP, KLHL30, ADAM10, TCF20, ALDH3A1, ASIC1, DRC9, SIRAL2, FBXO46, ZFP36L2, CMIP, AGER, CYFIP1, SLC1A4, EPHA2, KCTD11, PRKD2, ZNF511, PANK2, SMARCAL1, VPS13B, CTDP1, ADRA1A, RNF24, PTPRR, PTPRS, YJEFN3, PCSK6, PCDHA12, DARS2, NOTCH1, SLC22A9, PCDHA7, CMTM2, TBCB, EIF4H, GIPC3, ADAMTS10, PRRC2B, PIP5K1C, PCDHA5, DNMT1, FTH1, FHL2, PLEKHM2, ABCD2, ADCY5, PCDHGB7, FAAP20, PIPOX, AK1, RD3, CSF3R, NRXN3, FCRL1, LYST, DPP10, RPL10L, NUS1, PCDHGB1, SLC35F3, RASA3, VGLL4, GAREM1, ACYP2, AKAP8L, VAV3, ARID4B, LRFN3, SALL4, PIM3, TP73, IRF4, MX1, TSPYL5, KLHL6, NRDE2, EIF4G1, INPP5D, SLC2A7, DIS3L, ALAS1, AGRP, INSL3, LYSMD1, ZNF561, ITGBL1, LPAR5, ACADM, TRPM4, PCDHGB2, FAM110A, AFF4, STRIP2, USP40, BPIFA2, DLGAP4, EYA4, EPC2, SLC39A8, PTGFRN, B3GNT7, MBP, EEPD1, ANKRD11, AMY1C, EHD2, HRC, ADORA1, ATG3, DNAJC18, CALCOCO2, EXOC2, TMEM240, SMTNL2, GART, CCDC34, SMIM3, SLC6A15, BTF3, IVL, PCDHGC4, KCNH3, PRDM16, P3H2, ADCY2, DNHD1, BCL3, MAEA, ITGA8, ABAT, CNIH3, MACF1, AKR1B1, INPP4B, ADRA2A, DAPK3, CCL8, BTBD2, ATP1A1, NAPSA, PIK3R2, ALOX5, PTEN, ADH7, ITFG1, UNC5C, CLCN7, CUL9, TNFRSF1B, NECTIN4, MUC4, ADHFE1, ABCF1, RAMP1, DELE1, ADAM8, ERGIC1, ACVR2B, STK32C, NPFFR1, ADAMTS2, FNDC3B, SZRD1, ADRA2B, TLR5, PANK4, TMPRSS3, DUSP22, ATRN, SLF1, AURKC, AMY2A, CASZ1, SLC45A3, GML, IQCE, MRPS2, EXD3, NEK2, SLX4IP, PDE4B, SIM1, BMP7, KCNQ2, ZC3H3, TRAPPC9, PMP22, TNS4, LRRIQ3, CRYBG1, CC2D2A, ARHGEF15, PPP2R1B, SIRT2, GALNT2, NDNF, GLO1, FAM43B, TIMM44, TRIM40, ADH1A, SYT6, CLDN18, PLXNA2, TMEM106A, SND1, TNFRSF18, CEP57L1, HDAC9, SLC47A2, ACVRL1, MAST1, IRS2, RFFL, AMH, TPI1, GDPD5, FERRY3, SLC6A18, BICD2, LONRF2, NME7, SLIT3, AANAT, GZF1, TRPV6, GARRE1, LRSAM1, APCDD1L, HSPA1A, TSHZ2, SPIB, CD8A, GATA4, ADK, PHLDB3, GLI2, GPR3, SLC9A1, NELFB, EPS15L1, CENPL, AIF1, TRIM45, CNTNAP1, TMEM53, ABCA8, SKIC2, MFSD6, MIPEP, QNG1, FANCC, ASB4, SIGLEC11, ADARB1, CAMK1G, ACTN3, LHFPL5, ADCK5, ZFYVE28, DCC, ALDOA, CYP2S1, NFIC, PAOX, FLI1, TENT5C, ATP5MC1, ALOX15, CIROZ, SV2B, CS, IQSEC1, STX18, CHKA, RXRG, ALDOB, KLF6, VANGL1, SLC38A6, ARRDC2, BPIFB1, ACTN1, CIZ1, DCTN1, SLC39A11, ABO, SUFU, SNED1, LCE1F, KLF9, ADAMTS12, BTBD9, M1AP, SH3BP2, SKI, ALDH3B2, TGFBRAP1, CD55, ADCYAP1R1, FBN1, RBPJL, AADAC, HCRTR1, EHMT1, SNRPB, P4HTM, FLT4, KCNK12, PCDHGB4, NFYC, MSC, AARS1, RAB17, GALT, ZNF678, PPM1F, CIMIP1, ETV6, UPB1, NAT1, KIAA1958, ADCY8, TAFA4, SUSD1, PKNOX2, MYBPC3, GRK2, EIF2B2, ECEL1, HAPLN1, TLE5, POLD3, UQCR11, EIF4A2, GRIN2D, PGAM5, PCDHA8, SERPINA3, ZFP62, ZBTB7A, ALDH2, LMOD1, TRIM28, DAW1, SMIM14, ACVR1B, PSORS1C2, ADH1C, CLIP1, LSM6, RANBP3, RBFOX2, NR5A2, ZBTB7B, ABCC4, ACTG2, MAP3K7CL, OGDH, TNXB, SIX2, BMP2, EPHA4, ABL2, GNA11, AKR1E2, RGS3, PARP1, GPR137, ALOX12B, TXNDC15, PTPRB, TMCO1, RCAN3, IL17REL, TICAM1, FCHO1, LMNA, AFP, HLCS, PRELP, NPHP4, MAD2L2, TM4SF19, C2CD4D, WDR6, ACACA, ITM2B, MTHFR, HIVEP2, AGAP1, ALAS2, CBFA2T2, SCTR, SIGLEC16, ADGRD1, SPATA33, SNAI1, AGTR1, LMX1B, THBD, FLT3LG, SMURF1, BTBD19, HAGH, RBM25, LFNG, TAF1D, GPM6A, WTIP, SLC7A8, LAP3, AMHR2, ALOX12, GALM, MATN4, SLC5A5, HKDC1, CNN3, PPM1B, SLC4A1, NPTN, PLCB3, SPACA4, UBXN6, MAL, NEK1, ABCA3, PNPLA7, SORCS3, RUNX1, ACTN4, UTRN, IRX6, SYCN, TAF4, AEBP1, DYNC1H1, AMER2, MYC, EXOC3, KIF16B, ACAT1, STXBP3, IL6R, AKT2, STON2, TOP3A, ZNF219, ALCAM, NOS1AP, SIL1, AHDC1, CNTNAP2, KLHL28, SIK3, COX4I2, ANKRD44, MPC2, ELAVL1, JAG1, RGS11, TMEM125, STK33, PRKAR1B, AP2B1, AMY1A, AMT, FAM32A, GPR75, OC90, CFAP100, SPOCK2, UBXN11, S100P, GBA1, PIERCE1, PLEKHA4, ALB, PTRH1, TRAIP, IL18, ALDH1A1, VAPA, AFG3L2, PDE6A, ZSWIM1, MBNL2, PCDHA11, P2RY11, COL13A1, ARHGEF7, ADRA1B, VAX2, PCDHGA7, AMELX, EFNA4, H3-3A, TRIM2, CNRIP1, DBF4B, FBLIM1, RAD51AP1, KLLN, FES, ZMAT3, RTL6, ADORA2A, SMCR8, ACADVL, POLD1, PCDHA2, PDE8B, GOLGA3, A1BG, HMGXB4, PCDHA9, ACY1, AP1G1, DNAAF5, ECRG4, ITGA4, CLYBL, LPXN, ZC3HC1, ZNF574, AMPH, ACTA2, OVOL2, MCHR1, SMCP, PIGN, CFAP53, PCDHGA2, VIPR2, PXDN, ZNF543, MINDY2, ZC3H12A, SON, YTHDF1, AFAP1, MAN2B1, PRKCZ, UNKL, ALDH3B1, F7, QRFP, EPHB3, KDM4B, TNFRSF10B, ABCB1, COA7, TOGARAM1, CACNA1A, SEMA4C, MNDA, DEXI, SMARCA2, PGRMC2, DVL1, MSRB1, MMP13, MTSS2, SPRED2, LHX6, GALR3, RND1, PCDH17, ADRB2, TWIST1, PTPRF, CUX1, ADCYAP1, MDFI, NFIX, HENMT1, DNAAF3, PLVAP, SLC9A8, SH2D3A, OPLAH, PCDHGB5, HSPA1L, BAD, GP2, AOC1, ZNF582, NLRP4, PXDC1, ACTN2, WFDC11, CAPN10, GNAS, OR1B1, FAT1, SFT2D3, NAT2, PLCH2, SIPA1L3, ILF3, AHSG, PGLS, ATG9B, AKNAD1, ADGRL1, EGFR, PAFAH2, PLIN2, LRRC4, PCDHA6, NALCN, GNG4, PGPEP1, SSBP4, NECAB3, RSRP1, TLE3, TPPP3, FKBP2, RBM34, SRGAP2, ADORA2B, INPP5A, CLDN19, IER3IP1, DUSP11, SPRR2D, CD52, WNT2B, ADGRV1, AMELY, STX7, CTNNA3, CPLX1, RCOR3, ADCY1, APP, DTX1, TLL2, ATP8B2, MAST2, CRB2, AGTR2, TMEM51, SCUBE3, PMVK, LTBR, ADCY6, SAFB2, ADSS1, NMNAT3, RGL1, ADA, AFM, RNASEL, UBFD1, MYO16, FAM110D, RPS3A, BPI, ELL, KLK9, COL4A1, ADRA2C, DNM1, SYT7, NR2E1, CDC20, ADSL, CDPF1, PRPSAP1, ALX3, THOP1, GDF6, IRAG2, PDX1, ASPHD1, ALPG, AGA, PKD1L2, DHCR24, ACOX1, ABR, ZNF440, CDC42SE2, ARMC9, CERS3, DDRGK1, DIP2C, RAPGEF5, ELANE, ZNF780A, ANK2, ABCB7, ATP6V0E1, LRRFIP1, AMPD2, GLRX, PLCG1, AQP1, RAB11FIP3, SESN1, CISH, ATL3, STRADB, YPEL3, ACACB, SACK1E, ACAN, PCDHGC3, RAB3B, CRISP1, PLEKHJ1, AMPD3, ALPL, ZC3H4, SLC4A11, MAFB, ABCD1, MED15, CCNJ, CDC14A, ALPP, CSRP1, C1orf21, ATP9A, SLC1A6, ACP5, A2M, PCDHGA5, ITGA2, NLRP11, SLC35A5, SERPINA12, NDUFA6, DBP, AGT, PCDHAC1, ACP3, SMDT1, FHL3, ACADS, TMEM158, VILL, RPS23, CHMP4B, C6orf136, ALOX15B, FCRL3, MMP28, CDHR4, PRDM15, KDM1A, SPAG17, PCDHGA11, HDAC4, TRIM31, TRMT5, GLIS1, CACNG8, HOXA3, ADAR, USP4, DUSP10, RHPN2, DICER1, ANKRD53, AGBL4, RPS6KA2, CDC42EP5, AIM2, PTPRN2, ADH4, WT1, COL4A2, TPK1, TMEM25, NDRG2, MIA3, ALDOC, ASIC2, ARFGAP2, XKR7, NCOR2, VPS13D, KIAA1671, AMBN, PPAN, AP1S1, GRK3, HUS1B, GNG7, PCDHGB3, AP2A1, FAM13A, TLK1, ADH6, LAMA1, PERM1, PIK3CD, NCOA5, NR5A1, TRAF3IP2, H6PD, TENM2, ITIH5, INTS5, TRAPPC12, GHRH, C19orf12, FAF2, TFPI2, KHDRBS1, WIPF1, KDM2B, RSPH14, ALDH9A1, FABP5, LRFN1, STK10, PARP4, AP2A2, PCDHGA12, NPFFR2, ANKRD13B, MICAL3, ADCY9, ADAP1, NOL12, GRAMD4, WDR83, DES, SH3KBP1, RAP2A, SLC39A1, ZNHIT6, CHST2, PCDHGA9, PCDHA1, GBP2, TNFRSF8, TRIM29, PHKB, ACTC1, MAN1C1, TAGLN, TMTC4, ACVR1, FOXE1, ARHGAP25, AP1B1, ADH1B, IFT140, MCC, SLC35E3, ACP2, ZNF697, ABCA7, ANGEL2, COL15A1, CAMTA1, TNFSF9, MICOS13, PKP4, PRKAB2, PCDHGA1, CACHD1, ABCA2, OXCT1, ALDH1B1, RERE, ADORA3, FURIN, ADD2, ANAPC10, ACLY, AGPAT3, CPE, CMSS1, MIDN, WNT5A, HIF3A, ARMH1, EIF5, BRINP2, FTL, ABL1, MOBP, MSH4, SH2D3C, PCDHA4, ADCY3, SBNO2, ACAA1, RUVBL1, PSORS1C1, COA6, PACSIN2, IFFO2, ADRB1, BANP, ABCA1, EDEM2, KIF14, ILF2, HBE1, GMEB2, EVA1A, TAC3, CD58, GPC6, SLC22A23, PHLDB2, TTC16, TGFB2, PCDHA10, AMY1B, DIO1, SETD6, ARHGEF10L, MAP2K4, KMT5C, NIBAN2, ARHGAP26, TRIB2, BEND5, ZNF133, PACS2, YJU2, HSD11B1L, PRDX6, ALOX5AP, PHACTR1, ZDHHC1, SELENON, ANKH, HIC1, UBE2D4, CDSN, KRI1, KCNK2, ADM, SMIM12, EXOC3L2, ZNF148, FBXO44, ADD1, SPACA6, AP3D1, AADACL3, ST14, C9orf50, TESC, ATP5IF1, ACO1, NTM, PTPN14, CLXN, WDR48, ZNF444, GPATCH4, GSE1, ZNF177, RASIP1, VWA8, PSMB8, IL12B, PMEPA1, DAB1, ZMIZ1, CARMIL2, BKGD

Column: 12672_2025_1989_MOESM2_ESM.xlsx-Cytohubba_statistical_analysis-Unnamed_1
Genes (20): MRPS14, MRPL1, MRPS2, MRPL4, MRPL2, MRPS5, MRPS7, MRPL13, MRPS9, MRPS11, MRPL17, MRPL33, MRPL9, MRPS10, MRPL3, MRPL27, MRPL22, MRPL16, MRPL32, MRPL24

Column: 12672_2025_1989_MOESM2_ESM.xlsx-MCODE_statistical-Unnamed_3; 12672_2025_1989_MOESM2_ESM.xlsx-MCODE_statistical-Unnamed_5
Genes (74): MRPL52, MRPL2, MRPL51, MRPS27, MRPL12, AURKAIP1, MRPL20, MRPL15, MRPS25, MRPS10, MRPS21, MRPL45, MRPL33, MRPL30, MRPL50, MRPL4, MRPS17, MRPS26, MRPL13, MRPL16, MRPS28, MRPL46, MRPS31, MRPL9, MRPL47, MRPS22, MRPL55, MRPL22, MRPL3, MRPL42, DAP3, MRPL1, MRPS5, MRPL53, MRPS2, MRPL32, MRPS9, MRPS33, MRPS30, MRPL49, MRPS11, MRPS18B, MRPS12, MRPS14, MRPL11, MRPS15, MRPL34, MRPL39, MRPS16, MRPL37, MRPL23, MRPL17, MRPL21, MRPL19, OXA1L, MRPL43, MRPL54, CHCHD1, MRPL38, MRPL57, MRPS34, MRPL48, MRPL14, MRPL10, MRPS23, MRPS18C, MRPS24, MRPS7, MRPL27, MRPL35, MRPS35, PTCD3, MRPL24, MRPL18

Column: 12672_2025_1989_MOESM2_ESM.xlsx-MCODE_statistical-Unnamed_9; 12672_2025_1989_MOESM2_ESM.xlsx-MCODE_statistical-Unnamed_11
Genes (82): DDX10, CUL7, DDX21, RBM19, DCAF13, RPS3A, HABP4, RPS20, MCC, DDX56, KRI1, DDX55, NMD3, DDX47, RPS24, CEBPZ, GSPT2, RPL35A, DDX27, ESF1, NOM1, SRP54, RPS15A, RPS14, RPS16, DDX52, RPS8, BMS1, RPS7, NOL10, UTP15, RPS6, HMGN4, NSUN2, MTIF2, RPL3, PDCD11, UTP23, WDR75, RPS9, FSAF1, EIF5AL1, RPS5, ISG15, NOL12, RBM28, UTP20, RPL13A, NOL7, ABCE1, TFB2M, NSUN6, SRP9, PWP2, EARS2, RPL29, NOL11, HMGN2, RPS10, DDX54, EEF1A1, RPL9, RSL1D1, TRUB1, RPSA, DDX28, NOC3L, GNL3, DDX49, GSPT1, RPL5, RPS13, DCP1A, HMGN1, DDX24, DQX1, SURF6, DDX18, RPS15, RPS25, OASL, BRIX1

Column: 12672_2025_1989_MOESM2_ESM.xlsx-MCODE_statistical-Unnamed_15; 12672_2025_1989_MOESM2_ESM.xlsx-MCODE_statistical-Unnamed_17
Genes (63): SYK, FOXP3, VWF, GSK3B, KDR, VEGFC, IL1A, MCL1, CEBPB, CASP8, FOXO3, BCL2L1, VCAM1, HIF1A, STAT5A, CDH5, FGF18, IL1B, THY1, SERPINE1, FGF10, THBS1, STAT5B, PTGS2, IDO1, RELA, STAT3, RELB, SIRT1, SRC, JAK1, REL, FGF2, CD86, BCL2, EGFR, HDAC1, TLR3, NLRP3, BECN1, CSF1R, SOCS3, TP53, PTPRC, HMGB1, JAK2, ITGAX, MYC, STAT2, TYK2, IL10, CSF2, CREB1, TGFA, APP, FLT1, SOCS1, TNFSF11, ENG, IFNG, TNFRSF1A, CXCR2, ANGPT1

Column: 12672_2025_1989_MOESM2_ESM.xlsx-MCODE_ML-Unnamed_3; 12672_2025_1989_MOESM2_ESM.xlsx-MCODE_ML-Unnamed_5
Genes (33): AKT2, IL6, ADRA2B, ABL1, SNAI1, COL1A1, TWIST1, WT1, AKT3, H3-3B, MYC, ADRA2C, TGFB2, PXDN, BMP7, WNT5A, ADRA2A, ACTB, JAG1, ADORA2B, ABCB1, MYCN, PARP1, EGFR, PTEN, BMP2, CD8A, AKT1, ALB, GNAS, NOTCH1, DNMT1, FGF10

Column: 12672_2025_1989_MOESM2_ESM.xlsx-MCODE_ML-Unnamed_9; 12672_2025_1989_MOESM2_ESM.xlsx-MCODE_ML-Unnamed_11
Genes (39): ADCY2, RPS27A, ADCY3, GHRH, GNG7, PRKAR1B, ADRA1A, ADCY8, ADCY1, GLI2, ADCYAP1R1, ADCY9, ACAT2, ALDH1A1, PDE6A, ADRA1B, ACAT1, PDE8B, ANK2, SCTR, ACADVL, ADCYAP1, ADCY6, ACADS, ACAA1, FURIN, APP, ALDH9A1, ADCY7, GNG4, ACACB, ACACA, OXCT1, ACADM, GRK2, ACOX1, ACADL, ADCY5, VIPR2

Column: 12672_2025_1989_MOESM2_ESM.xlsx-MCODE_ML-Unnamed_15; 12672_2025_1989_MOESM2_ESM.xlsx-MCODE_ML-Unnamed_17
Genes (11): LRTOMT, ALDH3B1, ADH1C, ALDH3B2, ADH4, ADHFE1, ALDH3A1, CS, ALDH1A3, ACLY, ADH6

Column: 12672_2025_1989_MOESM2_ESM.xlsx-Cytohubba_ML-Unnamed_1
Genes (20): AKT1, EGFR, POMC, AGT, COL1A1, CD8A, PTEN, ALB, APP, H6PD, ACTB, RPS27A, H3-3B, IL6, CS, NOTCH1, ACO2, PXDN, TPI1, MYC

Column: 12672_2025_1989_MOESM2_ESM.xlsx-FINAL_Hub_genes-Hub_genes_derived_from_statistical_approach
Genes (18): AKT1, EGFR, IL6, IL1B, TP53, MYC, GSK3B, TNF, CSF2, IL10, SRC, HIF1A, STAT3, TGFB1, IFNG, CTNNB1, ACTB, APP

Column: 12672_2025_1989_MOESM2_ESM.xlsx-FINAL_Hub_genes-Hub_genes_derived_from_machine_learning_approach
Genes (15): H3-3B, AKT1, COL1A1, NOTCH1, CD8A, RPS27A, APP, ACTB, H6PD, IL6, PXDN, EGFR, MYC, ALB, PTEN

Column: 12672_2025_1989_MOESM2_ESM.xlsx-REGULATORY_DATA-Unnamed_4
Genes (199): STAT3, RB1, CNBP, EP300, NF1, TAF1, TF, MRTFA, GBX2, USF2, TBL1X, ETS1, HSF2, NR4A1, RUVBL1, IKBKB, MYC, ELF4, BDP1, MYB, RFX5, HDAC9, NFKB2, E2F5, RUNX3, PROX1, AATF, E2F4, VDR, JUN, CIITA, ETS2, KLF5, EGR2, WT1, FOS, ING1, HIPK2, HMGB2, HNF4A, FOXO1, ZBTB7A, SIRT1, RUNX1, SP1, ENO1, PPARA, KAT5, AHR, FOXP3, WDR5, HOXA1, CEBPE, TBP, ZNF300, L3MBTL1, MXD1, JUND, TFDP1, YEATS4, LIMD1, ZFP36, RFX1, SNIP1, BIN1, ATF1, HDAC7, BRCA1, YY1, PAX2, KLF10, EOMES, NUPR1, RBPJ, MAX, PRDM1, HOXA10, LEF1, PAX5, HSF4, SPI1, HIF3A, GLI1, GATA1, ERCC2, HOXB7, SMAD3, HDAC11, FOSB, TSG101, IRF8, MSC, SP3, STAT5A, PPARG, FOXA1, HES1, TCF3, ATF4, ETV4, CREB1, MYCN, RELA, HDAC3, TP53, TCF7L2, XBP1, TFAP2A, CHD8, ATF2, BCL6, E2F1, EZH2, TCF4, IRF1, DLX5, EGR1, PIAS3, SMAD4, OTX2, NR1I2, FOXM1, CTNNB1, MYBL2, ZMYND11, ZBTB2, HMGA1, IRF5, CEBPD, HIF1A, SMAD7, STAT6, APC, HDAC4, CEBPB, NFAT5, FUBP1, MDM4, IFI16, NR3C2, SUGP1, PAX8, ABL1, NFKB1, TFCP2, FOSL2, ESR1, VHL, NR3C1, NFATC2, HSF1, KLF4, PTTG1, CREBBP, BCL3, NFKBIA, SRSF1, SALL4, STAT5B, PARP1, MXI1, NFIC, STAT4, HIC1, TLX1, TEF, YBX1, TFAP4, CEBPA, CTCF, GATA3, LRRFIP1, USF1, NFIL3, JUNB, FOXO4, HDAC1, RBL1, ZNF382, REL, ING4, TBX21, ATF3, HDAC2, SOX6, DDIT3, ASH1L, PML, FLI1, MTA1, NFATC1, ARNT, AR, STAT1, HNF1A, PGR, MITF, DNMT1, CDX2

Column: 12672_2025_1989_MOESM2_ESM.xlsx-REGULATORY_DATA-Unnamed_5
Genes (21): IL6, AKT1, TP53, HIF1A, IL1B, STAT3, TGFB1, APP, IFNG, EGFR, SRC, CD8A, CSF2, GSK3B, PTEN, COL1A1, TNF, MYC, ALB, IL10, NOTCH1

Column: 12672_2025_1989_MOESM2_ESM.xlsx-promoter_methylation-Statistical_significance_for_promoter_methylation_level
Genes (25): COL1A1, AKT1, IL1B, TP53, IFNG, H6PD, TNF, GSK3B, RPS27A, IL6, HIF1A, PTEN, CD8A, ACTB, APP, MYC, H3-3B, CSF2, STAT3, ALB, CTNNB1, EGFR, NOTCH1, SRC, PXDN
